Source: Rummagene, which extracts columns of genes from supplementary tables. Genes are given as human symbols even where the study used another organism, and not in the table's order.

Genes (5): CCL21, CXCL13, GAPDH, TNFSF14, CCL19
Column: 41467_2024_53347_MOESM1_ESM.pdf-0-Target_gene

Paper: PMC11496807
